Paper: PMC7012784
Source: Rummagene, which extracts columns of genes from supplementary tables. Genes are given as human symbols even where the study used another organism, and not in the table's order.

Column: Table_1.docx-1-Human_Orthologues
Caption: conserved Mitogen-Activated Protein Kinase (MAPK, N.B. for a glossary of abbreviated terms refer to **Supplementary Table 1**)  Click here for additional data file
Genes (14): MAP3K5, MAP3K12, MAP3K11, MAPK10, MAP3K13, MAP2K7, MAP3K9, MAPK8, MAP2K4, MAP3K7, MAP3K15, MAP3K10, MAP3K21, MAPK9
